Paper: PMC11388072
Gene lists read by software from the paper's tables and supplementary files (Rummagene). Names were converted to human gene symbols, whatever the organism studied; row order is not kept.

Column: thnov14p5102s2.xlsx-Table_S6-Gene
Genes (1230): A1CF, A2M, ABCC9, ABI1, ABL1, ABL2, ACKR3, ACSL3, ACSL6, ACTG2, ACVR1, ACVR2A, ACVRL1, ADAMTS15, ADAMTS4, ADAMTS9, ADCY9, ADD2, ADGRA2, ADGRD1, ADRA2A, AFDN, AFF1, AFF3, AFF4, AKAP9, AKT1, AKT2, AKT3, ALDH2, ALK, AMER1, AMOTL1, AMPH, ANK1, ANK2, ANKRD23, ANLN, ANXA6, APC, APOBEC3B, AR, ARAF, ARHGAP11A, ARHGAP11B, ARHGAP26, ARHGAP35, ARHGAP5, ARHGEF10, ARHGEF10L, ARHGEF12, ARHGEF17, ARID1A, ARID1B, ARID2, ARID5A, ARNT, ASF1B, ASPM, ASPSCR1, ASXL1, ASXL2, ATAD2, ATAD5, ATF1, ATIC, ATM, ATP1A1, ATP2B3, ATP8B2, ATR, ATRX, AURKA, AURKB, AXIN1, AXIN2, B2M, BAP1, BARD1, BAX, BAZ1A, BCL10, BCL11A, BCL11B, BCL2, BCL2L12, BCL3, BCL6, BCL7A, BCL9, BCL9L, BCLAF1, BCOR, BCORL1, BCR, BIRC3, BIRC5, BIRC6, BLM, BMP5, BMPR1A, BNC2, BRAF, BRCA1, BRCA2, BRD3, BRD4, BRIP1, BTG1, BTG2, BTK, BUB1, BUB1B, C16orf89, C1QTNF7, C4orf46, C5orf34, C5orf46, CACNA1D, CACNA1I, CALD1, CALHM6, CALR, CAMTA1, CANT1, CAP2, CAPN14, CARD11, CARS1, CASP3, CASP8, CASP9, CASQ2, CATSPER2, CBFA2T3, CBFB, CBL, CBLB, CBLC, CCDC138, CCDC150, CCDC6, CCL19, CCL2, CCN2, CCNA2, CCNB1, CCNB1IP1, CCNB2, CCNC, CCND1, CCND2, CCND3, CCNE1, CCNE2, CCNF, CCR4, CCR7, CD200, CD209, CD248, CD274, CD28, CD34, CD5, CD74, CD79A, CD79B, CD93, CDC20, CDC25A, CDC25B, CDC25C, CDC45, CDC6, CDC7, CDC73, CDCA2, CDCA3, CDCA4, CDCA5, CDCA7, CDCA8, CDH1, CDH10, CDH11, CDH17, CDH3, CDK1, CDK12, CDK4, CDK5R1, CDK6, CDKN1A, CDKN1B, CDKN2A, CDKN2C, CDKN3, CDT1, CDX2, CEBPA, CELF2, CENPA, CENPE, CENPF, CENPH, CENPI, CENPK, CENPL, CENPM, CENPO, CENPW, CEP43, CEP55, CEP72, CEP89, CHAF1A, CHAF1B, CHCHD7, CHD2, CHD4, CHEK1, CHEK2, CHIC2, CHST11, CIC, CIITA, CIP2A, CIT, CKAP2, CKAP2L, CKS1B, CKS2, CLEC14A, CLIP1, CLIP3, CLP1, CLSPN, CLTC, CLTCL1, CNBD1, CNBP, CNKSR1, CNOT3, CNTN1, CNTNAP1, CNTNAP2, CNTRL, COL13A1, COL14A1, COL1A1, COL21A1, COL2A1, COL3A1, COL6A2, COX6C, CPEB3, CPLX2, CPXM2, CREB1, CREB3L1, CREB3L2, CREBBP, CRLF2, CRNKL1, CRTC1, CRTC3, CSF1R, CSF3R, CSMD3, CSPG4, CTCF, CTNNA2, CTNNB1, CTNND1, CTNND2, CUL3, CUX1, CXCL13, CXCR4, CYGB, CYLD, CYP2C8, CYSLTR2, CYTL1, DAAM2, DACT3, DAXX, DBF4, DCAF12L2, DCC, DCHS1, DCLRE1B, DCN, DCTN1, DDB2, DDIT3, DDR2, DDX10, DDX3X, DDX5, DDX6, DEK, DEPDC1, DEPDC1B, DGCR8, DHCR7, DIAPH3, DICER1, DIXDC1, DKK3, DLGAP5, DNA2, DNAJB1, DNAJB5, DNM2, DNMT1, DNMT3A, DOCK11, DOK6, DPYSL2, DPYSL3, DRC10, DROSHA, DSCC1, DSN1, DTL, DTNA, DUSP2, DYNC2I2, DYSF, E2F1, E2F2, E2F7, EBF1, ECT2, ECT2L, EDIL3, EED, EGFR, EGR1, EIF1AX, EIF3E, EIF4A2, ELF3, ELF4, ELK4, ELL, ELN, EME1, EMILIN1, EML4, ENO1, ENPP2, ENTPD1, EP300, EPAS1, EPHA3, EPHA7, EPS15, EPSTI1, EPYC, ERBB2, ERBB3, ERBB4, ERC1, ERCC2, ERCC3, ERCC4, ERCC5, ERCC6L, ERG, ESCO2, ESR1, ETNK1, ETV1, ETV4, ETV5, ETV6, ETV7, EWSR1, EXO1, EXT1, EXT2, EZH2, EZR, F10, FAM111B, FAM131B, FAM135B, FAM47C, FANCA, FANCB, FANCC, FANCD2, FANCE, FANCF, FANCG, FANCI, FAS, FAT1, FAT3, FAT4, FBLN2, FBLN5, FBXL7, FBXO11, FBXO43, FBXO5, FBXW7, FCGR2B, FCRL4, FEN1, FERMT2, FES, FEV, FGF7, FGFR1, FGFR2, FGFR3, FGFR4, FH, FHIT, FHL1, FIGNL1, FILIP1, FILIP1L, FIP1L1, FIRRM, FKBP9, FLCN, FLI1, FLNA, FLNC, FLT3, FLT4, FNBP1, FOXA1, FOXL2, FOXM1, FOXO1, FOXO3, FOXO4, FOXP1, FOXR1, FSCN1, FSTL3, FUBP1, FUS, FYCO1, FYN, GABBR2, GAS6, GAS7, GATA1, GATA2, GATA3, GEN1, GGH, GIMAP5, GINS1, GINS2, GINS3, GJC1, GLI1, GLI2, GMPS, GNA11, GNAQ, GNAS, GNG11, GNG4, GOLGA5, GOPC, GPC3, GPC5, GPC6, GPHN, GPIHBP1, GPR19, GPRIN1, GRIN2A, GRM3, GTSE1, GULP1, GYPC, H2AX, H3-3A, H3-3B, H3C2, H4C9, HAND2, HASPIN, HELLS, HEPH, HERPUD1, HEY1, HIF1A, HIP1, HIPK3, HJURP, HLA-A, HLF, HMGA1, HMGA2, HMGB2, HMMR, HNF1A, HNRNPA2B1, HOOK1, HOOK3, HOXA11, HOXA13, HOXA9, HOXB5, HOXB7, HOXC11, HOXC13, HOXD11, HOXD13, HRAS, HROB, HSP90AA1, HSP90AB1, HSPA12A, HSPA12B, HSPB6, HSPB7, HSPG2, ID3, IDH1, IDH2, IDO1, IFFO1, IFIT3, IGF1, IGF2BP2, IGH, IGK, IGL, IKBKB, IKZF1, IKZF3, IL16, IL2, IL21R, IL6ST, IL7R, ILK, IQGAP3, IRAG1, IRF4, IRS4, ISX, ITGA1, ITGA7, ITGA9, ITGAV, ITGB3, ITK, ITM2A, JAK1, JAK2, JAK3, JAM3, JAZF1, JUN, KANK2, KAT6A, KAT6B, KAT7, KCNJ5, KCNJ8, KCTD12, KDM5A, KDM5C, KDM6A, KDR, KDSR, KEAP1, KIAA1549, KIF11, KIF14, KIF15, KIF18A, KIF18B, KIF20A, KIF20B, KIF22, KIF23, KIF24, KIF2C, KIF4A, KIF5B, KIFC1, KIRREL1, KIT, KLF15, KLF4, KLF6, KLHL5, KLK2, KLRC1, KMT2A, KMT2C, KMT2D, KNL1, KNSTRN, KNTC1, KPNA2, KRAS, KREMEN2, KTN1, LAMA2, LAMA4, LAMB2, LARGE1, LARP4B, LASP1, LATS1, LATS2, LCK, LCP1, LEF1, LEPROTL1, LHFPL6, LIFR, LIMS2, LIN9, LIX1L, LMNA, LMNB1, LMNB2, LMO1, LMO2, LPP, LRIG3, LRP1, LRP1B, LRP8, LRRC32, LSM14A, LTB, LYL1, LYN, LYPD6B, LZTR1, MACC1, MAD2L1, MAF, MAFB, MALT1, MAML2, MAP1A, MAP1B, MAP2K1, MAP2K2, MAP2K4, MAP3K1, MAP3K13, MAP3K3, MAPK1, MASTL, MAX, MB21D2, MCAM, MCM10, MCM2, MCM4, MCM5, MCM6, MCM8, MDM2, MDM4, MECOM, MED12, MEF2C, MEF2D, MELK, MELTF, MEN1, MEOX2, MET, MGMT, MITF, MKI67, MLF1, MLH1, MLLT1, MLLT10, MLLT11, MLLT3, MLLT6, MMP16, MN1, MND1, MNX1, MPL, MPPED2, MRGPRF, MRTFA, MSH2, MSH6, MSI2, MSN, MSRB3, MT1H, MTBP, MTCP1, MTHFD1L, MTHFD2, MTOR, MUC1, MUC16, MUC4, MUTYH, MX1, MYB, MYBL2, MYC, MYCL, MYCN, MYCT1, MYD88, MYH11, MYH9, MYL9, MYLK, MYO19, MYO5A, MYOD1, N4BP2, NAB2, NACA, NAP1L3, NBEA, NBN, NCAM1, NCAPD2, NCAPD3, NCAPG, NCAPG2, NCAPH, NCKIPSD, NCOA1, NCOA2, NCOA4, NCOR1, NCOR2, NDC80, NDRG1, NEGR1, NEIL3, NEK2, NES, NEXN, NF1, NF2, NFATC1, NFATC2, NFE2L2, NFIB, NFIC, NFKB2, NFKBIE, NIBAN1, NIN, NIT2, NKX2-1, NLN, NONO, NOTCH1, NOTCH2, NPM1, NPR1, NPTX1, NR2F1, NR4A3, NRAS, NRG1, NRP2, NSD1, NSD2, NSD3, NT5C2, NTHL1, NTRK1, NTRK3, NUDT1, NUF2, NUMA1, NUP107, NUP214, NUP98, NUSAP1, NUTM1, NUTM2B, NUTM2D, ODF2L, OIP5, OLIG2, OMD, OSBPL10, P2RY8, PABPC1, PAFAH1B2, PALB2, PALLD, PALM2AKAP2, PAQR4, PARP12, PATZ1, PAX3, PAX5, PAX7, PAX8, PBK, PBRM1, PBX1, PBXIP1, PCBP1, PCDH18, PCDH7, PCLAF, PCM1, PCNA, PCSK5, PDCD1LG2, PDE2A, PDE3A, PDE4B, PDE4DIP, PDGFB, PDGFRA, PDGFRB, PDLIM2, PDZRN3, PER1, PGR, PHF6, PHGR1, PHOX2B, PICALM, PID1, PIERCE2, PIF1, PIK3CA, PIK3CB, PIK3R1, PIM1, PIMREG, PITX1, PJA2, PKDCC, PKMYT1, PLAG1, PLCG1, PLEKHO2, PLK1, PLK4, PLN, PML, PMP22, PMS1, PMS2, PNMA2, POC1A, POLA2, POLD1, POLE, POLE2, POLG, POLQ, POPDC1, POT1, POU2AF1, POU5F1, PPARG, PPAT, PPFIBP1, PPM1D, PPP1R16B, PPP2R1A, PPP6C, PRC1, PRCC, PRDM1, PRDM16, PRDM2, PRELP, PREX2, PRF1, PRIM1, PRIM2, PRKACA, PRKAR1A, PRKCB, PRKG1, PRPF40B, PRR11, PRR15L, PRRX1, PRSS8, PRUNE2, PSIP1, PSMC3IP, PSRC1, PTCH1, PTEN, PTGIS, PTK6, PTPN11, PTPN13, PTPN6, PTPRB, PTPRC, PTPRCAP, PTPRD, PTPRK, PTPRN, PTPRT, PTTG1, PWWP2A, QKI, RAB23, RABEP1, RAC1, RACGAP1, RAD17, RAD18, RAD21, RAD51, RAD51AP1, RAD51B, RAD54L, RAF1, RALGDS, RAMP3, RANBP1, RANBP2, RAP1GDS1, RARA, RASL10A, RASL12, RB1, RBL1, RBM10, RBM15, RBM24, RBMS3, RBPMS, RCSD1, RECQL4, REL, RET, RFC2, RFC3, RFC4, RFC5, RFWD3, RGPD3, RGS2, RGS20, RGS7, RHEBL1, RHOA, RHOH, RHOJ, RMI1, RMI2, RNASEH2A, RNF213, RNF43, ROBO2, ROS1, RPL10, RPL22, RPL5, RPN1, RRM2, RSPO2, RSPO3, RUMY1, RUMY2, RUMY4, RUNX1, RUNX1T1, RUSC2, S100A7, S1PR1, SAC3D1, SALL4, SASS6, SBDS, SCN4B, SDC4, SDHA, SDHAF2, SDHB, SDHC, SDHD, SEC14L2, SEMA6B, SEPTIN1, SEPTIN5, SEPTIN6, SEPTIN9, SERPINF1, SET, SETBP1, SETD1B, SETD2, SETDB1, SF3B1, SFPQ, SFRP4, SGK1, SGO1, SGO2, SH2B3, SH2D5, SH3GL1, SHCBP1, SHISAL1, SHTN1, SIRPA, SIX1, SIX2, SKA1, SKA3, SKI, SLC11A1, SLC16A2, SLC25A15, SLC34A2, SLC45A3, SLF1, SLIT2, SMAD2, SMAD3, SMAD4, SMARCA4, SMARCB1, SMARCD1, SMARCE1, SMC1A, SMC4, SMO, SNAI3, SND1, SNX29, SOBP, SOCS1, SORBS1, SOX2, SOX21, SPAG4, SPAG5, SPARCL1, SPC24, SPC25, SPECC1, SPEG, SPEN, SPIN4, SPINT1, SPON1, SPOP, SRC, SRGAP3, SRSF2, SRSF3, SS18, SS18L1, SSX1, SSX2, SSX4, STAG1, STAG2, STARD13, STARD8, STAT3, STAT5B, STAT6, STIL, STK11, STRN, STXBP1, SUFU, SUZ12, SYK, SYNE1, SYNPO2, SYPL2, SYT11, TACC3, TAF15, TAL1, TAL2, TAP1, TAP2, TBL1XR1, TBX3, TCEA1, TCF12, TCF19, TCF3, TCF4, TCF7L2, TCL1A, TEAD1, TEAD4, TEC, TEDC2, TEK, TENT5C, TERT, TET1, TET2, TFE3, TFEB, TFG, TFPT, TFRC, TGFB1I1, TGFB3, TGFBR2, TGFBR3, THBS1, THRAP3, TIE1, TIGD1, TIMELESS, TIPIN, TK1, TLX1, TLX3, TM4SF19, TMEM127, TMPO, TMPRSS2, TMSB4X, TNC, TNFAIP2, TNFAIP3, TNFRSF14, TNFRSF17, TNS1, TOP1, TOP2A, TOPBP1, TP53, TP63, TPM2, TPM3, TPM4, TPR, TPST1, TPX2, TRA, TRAF7, TRAIP, TRB, TRD, TRIM24, TRIM27, TRIM33, TRIP11, TRIP13, TROAP, TRRAP, TSC1, TSC2, TSHR, TSPAN18, TTK, TTR, TUBB, TYMS, U2AF1, UBD, UBE2C, UBE2S, UBE2T, UBR5, UHRF1, USP44, USP6, USP8, USP9X, VAV1, VCL, VHL, VTI1A, WAS, WDCP, WDHD1, WDR62, WDR76, WIF1, WNK2, WRN, WT1, WWTR1, XPA, XPC, XPO1, XRCC2, XRCC3, YWHAE, ZBTB16, ZCCHC24, ZCCHC8, ZEB1, ZEB2, ZFHX3, ZFPM2, ZGRF1, ZMYM2, ZMYM3, ZNF331, ZNF384, ZNF429, ZNF479, ZNF521, ZNF675, ZNF695, ZNRF3, ZRSR2, ZWINT

Column: thnov14p5102s2.xlsx-Table_S9-Gene
Genes (1320): AANAT, ABCA10, ABCA5, ABHD14A-ACY1, ABHD8, ABT1, ACP4, ACP5, ACTL9, ACTR10, ACTR3C, ACTRT1, ACTRT3, ACY1, ADAD1, ADAD2, ADAM29, ADAMTSL4, ADGRB3, ADORA3, ADPRS, ADRA2A, ADRB1, ADRM1, AEBP1, AGFG2, AGT, AHI1, AKT2, ALB, ALDOC, ALKBH4, ALKBH6, ALX3, AMIGO3, ANGPTL8, ANKRD20A1, ANKRD30B, ANKRD30BL, ANKRD31, ANKRD36, ANKRD36C, ANKRD52, ANKRD65, ANXA9, AOC2, AP1S1, APCDD1, APLP1, APOA1, APOA4, APOBEC3G, APOBEC3H, APOBR, APOF, ARF5, ARFRP1, ARHGAP33, ARHGAP5, ARHGEF15, ARL11, ARL13B, ARL2BP, ARL4C, ARL4D, ARL6, ARMCX2, ARMCX3, ARMCX4, ARMS2, ARRDC1, ARRDC5, ARSK, ART5, ARTN, ASB6, ASCC3, ASDURF, ASIC1, ATOH8, ATP1B2, ATP4A, ATP6V1D, AWAT1, AXL, B3GNT4, B3GNT7, B3GNT8, B3GNT9, BAX, BCHE, BCL6B, BGLAP, BOLL, BORCS8, BPIFA3, BPIFB2, BPIFB6, BRAT1, BRWD3, BTG4, BZW2, C11orf91, C12orf71, C16orf86, C17orf107, C17orf113, C17orf58, C19orf33, C1QL2, C1QTNF4, C1orf210, C1orf232, C1orf54, C1orf74, C20orf204, C2CD4A, C2orf68, C3orf62, C5orf15, C8G, C8orf82, CA4, CACNB3, CALHM3, CALML5, CAND1, CAPS, CARD18, CARNS1, CATSPER4, CBR4, CBY1, CC2D1A, CCDC107, CCDC116, CCDC144A, CCDC172, CCDC182, CCDC194, CCDC66, CCDC97, CCER2, CCIN, CCL27, CCL7, CCL8, CCNQ, CCR4, CCR5, CCRL2, CCSER1, CCSER2, CD14, CD19, CD1B, CD320, CD63, CD70, CD79A, CDC20, CDC42SE1, CDCA2, CDH19, CDH24, CDIP1, CDIPT, CDK20, CDK5R1, CDPF1, CDX4, CEBPE, CENPK, CENPX, CEP19, CEP295, CEP78, CERS2, CES2, CFAP126, CFAP53, CFHR4, CHAC1, CHAD, CHCHD5, CHD1, CHEK1, CHERP, CHIC1, CHMP2B, CHMP3, CHPF2, CHRNB2, CHRNG, CHST14, CHSY3, CIC, CIMAP1C, CIP2A, CITED2, CKAP2L, CLCF1, CLDN5, CLDN7, CLDND2, CLEC14A, CLEC9A, CLGN, CLIP3, CLPTM1, CNFN, CNKSR1, CNN1, CNOT6L, CNTNAP1, CNTNAP3, CNTNAP3B, CNTRL, COMMD3, COMMD3-BMI1, COMMD5, COMP, COPS4, COPS6, CORT, COX6A1, COX8A, CPLANE2, CRABP1, CRACR2B, CREB3, CREB3L1, CRYBA1, CRYGC, CRYGN, CSH1, CSNK1G3, CST11, CST4, CSTB, CSTL1, CTRB2, CTSF, CWF19L2, CXCL17, CXCL3, CXCL5, CXCR6, CYB561, CYB561D1, CYB561D2, CYB5D1, CYP11B2, CYP2A13, CYP2R1, CYSRT1, DALRD3, DBI, DBP, DCTPP1, DDI1, DDN, DDX51, DEFA5, DEFB136, DEGS2, DEPDC1, DEPP1, DGAT1, DHRS13, DIRAS1, DKK1, DLAT, DLX1, DLX4, DLX5, DMWD, DNLZ, DPEP3, DPH6, DPM3, DPPA5, DPY19L2, DTHD1, DTYMK, DUSP12, DYNLRB1, DYNLT4, EBLN2, EBP, ECHDC1, EDNRB, EEF1AKMT4, EFEMP2, EFNA1, EFNB3, EGFL7, EGR1, EHBP1L1, EIF5, ELMOD2, ELP5, EMB, EN2, ENDOG, ENO2, ENPP1, ENTREP2, EPX, ERAP2, ERCC8, ERGIC3, ERICH4, ERICH6, ERLN, ERO1A, ESD, ETS2, EVA1B, EXOC3L1, EXTL1, F2RL3, FABP3, FAM170B, FAM185A, FAM241A, FAM24A, FAM50A, FAM9A, FANCG, FANCL, FASTK, FBXL15, FBXL22, FBXO25, FBXO38, FBXO8, FBXW10B, FCGRT, FEV, FGF11, FGF22, FGL2, FHL3, FHL5, FHOD1, FICD, FIP1L1, FKBP1C, FKBP2, FLNA, FMC1, FOLR2, FOXC2, FOXE1, FOXE3, FOXF2, FOXI3, FOXL2, FOXN4, FOXO4, FOXRED1, FRAT2, FREY1, FSTL3, FSTL5, FTSJ1, FUT2, FUT9, FXYD1, FXYD3, FZD9, FZR1, GAA, GABRA1, GABRA2, GABRA6, GABRE, GABRG1, GAL, GAL3ST3, GALE, GALR2, GAPDH, GARIN5B, GATA3, GATA5, GCAT, GCFC2, GCGR, GET3, GET4, GFM2, GFRA4, GGT7, GGTLC1, GH1, GIMAP4, GIMAP7, GJB2, GJC3, GJD3, GKAP1, GLIPR1L2, GLMP, GLRB, GLS2, GMPPA, GNB2, GNG13, GNGT2, GNMT, GNPDA2, GOLGA8B, GOLT1B, GOT1L1, GPATCH4, GPC2, GPER1, GPHA2, GPHRA, GPR108, GPR18, GPR21, GPR61, GPR62, GPR84, GPR85, GPT, GPX3, GPX4, GRIK2, GRN, GRWD1, GSTZ1, GTF2A1, GTF2H5, GTSF1L, GUCY1B1, GUF1, H1-3, H1-4, H1-7, H2AC17, H2AX, H2BC1, H2BC10, H2BC21, H2BC26, H2BC3, H2BC8, H2BW1, H3C1, H3C4, H3C7, H3C8, H3Y1, H3Y2, H4C13, H4C2, H4C6, H4C9, HAMP, HAS3, HASPIN, HAUS7, HBQ1, HBZ, HCAR1, HDDC3, HECTD2, HELT, HES1, HES7, HEYL, HGF, HGS, HHATL, HILPDA, HMGA1, HMGB3, HMGB4, HMGN2, HMMR, HOXA13, HOXA5, HOXA9, HOXB6, HOXB7, HOXB8, HOXB9, HOXC11, HOXC5, HOXD9, HSD17B1, HSD17B10, HSD3B7, HSF4, HSPA4, HSPB3, HTATSF1, HTR2C, HYDIN, HYI, IDH2, IDH3G, IFITM5, IFNA14, IFNA5, IFNL2, IFNL4, IGFLR1, IL11, IL18BP, IL1B, IL2RG, IL31, IL36A, IL36RN, IL37, IL6, IL9, IMP4, IMPACT, IMPDH2, INKA1, INPP5E, INS, INSL5, INTS10, INTS5, INTU, IPMK, IQCM, IRAK1BP1, IRF2BP2, IRF2BPL, IRF3, IRGC, ISCU, ISG20L2, ISL2, ITGA5, JAGN1, JAK2, JMJD4, JUNB, KANSL1L, KATNBL1, KBTBD3, KCNA1, KCNA10, KCNA3, KCND1, KCNJ11, KCNJ3, KCNJ9, KCNN4, KCTD11, KCTD8, KDM4F, KHDRBS2, KHSRP, KIAA0753, KIF22, KIF27, KLF10, KLHDC8B, KLHL30, KLK3, KLK7, KNOP1, KPNA5, KRT1, KRT17, KRT32, KRT35, KRT84, KRT85, KRTAP10-7, KRTAP12-3, KRTAP12-4, KRTAP27-1, KRTAP4-2, KRTAP5-7, KRTAP8-1, KRTCAP3, KTI12, LAMTOR2, LAX1, LBX2, LCE1B, LCE1C, LCE2B, LCE3C, LCN2, LCN8, LDLRAD1, LEAP2, LELP1, LGALS16, LGI3, LGI4, LHX5, LIMD2, LIN7B, LITAFD, LKAAEAR1, LMBRD1, LNPEP, LORICRIN, LPXN, LRAT, LRCH2, LRFN5, LRIT1, LRIT2, LRP10, LRRC15, LRRC24, LRRC3, LRRC32, LRRC3C, LRRC46, LRRC71, LRRC75A, LRRC75B, LRRIQ3, LSM1, LSM7, LY6D, LYSMD1, MAB21L1, MAFK, MAGEB3, MAGEH1, MANEA, MANF, MAP2K2, MAPK13, MARVELD1, MAZ, MBD3L1, MBL2, MC1R, MC4R, MCM7, MCTS2, MDH2, MDP1, MEI4, MEIKIN, MEPCE, METTL15, METTL17, MID1IP1, MINDY1, MMP1, MMP14, MMP25, MMP26, MMP9, MMS22L, MNS1, MOGAT3, MPV17L2, MPZ, MRGPRD, MRGPRF, MRGPRG, MRM2, MRM3, MRPL28, MRPL38, MRPL40, MRPL41, MRPL53, MRPS11, MRPS26, MSLN, MSMP, MSR1, MT1A, MT1G, MT1H, MT1M, MT1X, MT3, MUC1, MYL10, MYL9, MYMK, MYOD1, MYORG, NAB2, NACAD, NAIF1, NAT14, NAXE, NBPF1, NBPF10, NBPF11, NBPF15, NBPF9, NCAM2, NCBP1, NCBP2AS2, NCCRP1, NDN, NDST2, NDST4, NDUFB1, NES, NETO1, NEUROD2, NEUROG3, NFKBID, NHLH2, NHLRC2, NICN1, NKX1-1, NME4, NMUR1, NNAT, NOL12, NOL3, NOTCH2NLC, NOVA1, NOX4, NOXO1, NPAS4, NPM3, NPPC, NPR1, NPS, NPTX2, NR1D1, NT5DC2, NUDT1, NUDT17, NUDT18, NUP35, NUP54, NUS1, NXNL1, NYAP1, NYX, OAZ1, OCEL1, ODC1, OGFR, OLIG1, OMP, OPRL1, OR10P1, OR10W1, OR10X1, OR1G1, OR1Q1, OR2B11, OR2B6, OR2C1, OR2D3, OR2G2, OR2V1, OR3A1, OR4B1, OR4D5, OR4N2, OR4P4, OR51B2, OR51B6, OR52N2, OR52N5, OR5C1, OR6T1, OR9A4, ORMDL2, OSM, OVOL1, OXA1L, OXT, P2RY13, P3R3URF, PABPC3, PACSIN3, PAIP1, PALM3, PANX2, PAPLN, PAPSS1, PAQR4, PAQR6, PARG, PARPBP, PATE1, PATZ1, PAX4, PBDC1, PCBP1, PCDH11X, PCDH11Y, PCDH17, PCDH20, PCDHA1, PCDHA2, PCDHA3, PCDHA4, PCDHA5, PCDHA6, PCDHA7, PCDHA8, PCDHA9, PCDHB2, PCDHGA6, PCDHGA8, PCDHGB4, PCF11, PCGF1, PCOLCE, PCYT2, PDCD5, PDE3B, PDE4DIP, PDIA2, PELI3, PET100, PEX11B, PEX19, PEX3, PF4, PFDN1, PGAM1, PGAM2, PGD, PHB1, PHETA1, PHIP, PHOSPHO1, PHOX2B, PI3, PIAS3, PIF1, PIGF, PILRB, PKMYT1, PLA2G1B, PLA2G2A, PLA2G2E, PLAU, PLCB2, PLCZ1, PLEKHF1, PLIN5, PLK1, PLP2, PLPP6, PLSCR2, PLXNB3, PMPCB, PNMA1, PNMA3, PNMA8B, PNPO, POF1B, POLD4, POLI, POLM, POLR2L, POP7, PORCN, POT1, POU3F4, PPIF, PPM1A, PPM1J, PPP1R12C, PPP1R14A, PPP1R27, PPP3R2, PRAC1, PRAF2, PRAMEF20, PRDM13, PRDX5, PRIM2, PRKAG1, PRM1, PRM2, PRMT1, PRMT2IP, PROM2, PRR16, PRR27, PRR30, PRR35, PRRX2, PSMA7, PSMB10, PSMB4, PSMB6, PSMC5, PSMD8, PSRC1, PTAR1, PTEN, PTGDS, PTGES, PTRHD1, PUSL1, PVRIG, PWP2, PYDC1, QRFP, RAB18, RAB28, RAB33B, RAB34, RAB3IL1, RAB3IP, RABIF, RAC3, RAD23A, RAET1E, RAMP2, RANBP6, RAP1GDS1, RASL10A, RAX2, RBM3, RBM42, RBM44, RBM46, RBM8A, RCE1, RD3L, RDH8, REG1B, REG3A, RELCH, RELL2, RGP1, RGPD3, RGPD4, RHBDF1, RHBG, RHEBL1, RHOC, RHOU, RIPPLY1, RLN3, RNASE8, RND1, RNF113B, RNF126, RNF181, RNF186, RNF187, RNF25, RNF44, ROMO1, RPL13, RPL17, RPL28, RPL3, RPL39, RPLP0, RPS11, RPS16, RPS19BP1, RPS21, RPS27, RPS28, RPS3A, RPS6KA6, RPS6KB2, RRH, RRP9, RRS1, RSKR, RTL4, RTL6, RTTN, RUNDC3A, S100A12, S100A14, S100A16, S100A2, S100A4, S100A5, S100A6, S100G, S1PR4, SAA4, SAC3D1, SACK1B, SART1, SAT1, SAT2, SBK2, SCAMP1, SCGB1D1, SCGB1D2, SCLT1, SCN2B, SCN7A, SCX, SDHAF1, SDR39U1, SEC13, SENP6, SEPHS2, SERPINB7, SERPIND1, SERPINE1, SERPINF1, SERTAD1, SESN3, SF3A2, SF3B4, SFN, SFT2D3, SGCZ, SGO2, SGSH, SH2B2, SH2D5, SH2D6, SH3GLB1, SHISA4, SHOC1, SI, SIGIRR, SIGLEC11, SIGLEC15, SIGLEC8, SIGMAR1, SIMC1, SLC10A3, SLC16A11, SLC22A25, SLC25A34, SLC25A41, SLC2A4RG, SLC2A6, SLC2A8, SLC35B2, SLC35C1, SLC35G6, SLC39A13, SLC39A4, SLC4A1, SLC4A10, SLC50A1, SLC71A2, SLC7A10, SLC9B1, SLCO1B1, SLURP1, SMARCA1, SMARCA5, SMARCD2, SMC5, SMIM29, SMIM33, SMIM38, SMIM43, SMIM45, SNAI1, SNAI2, SNCB, SNRNP25, SNTN, SNX33, SOCS3, SOST, SOX21, SOX4, SOX7, SP6, SP8, SPAG4, SPATA1, SPATA2, SPATA25, SPATA31F3, SPC24, SPDYC, SPDYE4, SPHK2, SPINT3, SPOCK2, SPOCK3, SPRR2A, SPRR2D, SPRY1, SPRYD3, SPRYD4, SRARP, SRGAP2B, SRGAP2C, SRM, SRMS, SRP14, SRPK3, SRSF1, SRSF2, SSH3, SSNA1, SSX3, SSX7, ST6GALNAC6, STPG2, STPG3, STUB1, STX17, SULT1B1, SULT4A1, SUMF2, SUMO4, SYCP1, SYCP2, SYNCRIP, SYNGR3, TACR3, TAF11L12, TAF7, TAFA3, TAGLN, TARBP2, TAS2R3, TBC1D15, TBC1D19, TBL2, TCEAL1, TCEAL5, TCERG1, TCTA, TECRL, TEDC1, TEDDM1, TEKT4, TENT2, TEP1, TEX13B, TEX28, TEX54, TFDP3, TFE3, TFF2, TFF3, THAP11, THEM5, THEM6, THOC7, THRSP, THY1, TIMM10, TIMM23B, TIMM8A, TINAGL1, TINCR, TKTL2, TLE5, TM6SF2, TM7SF2, TM9SF3, TMCO5A, TMEM125, TMEM132A, TMEM138, TMEM151A, TMEM170B, TMEM177, TMEM185B, TMEM208, TMEM215, TMEM270, TMEM72, TMEM74B, TMEM81, TMEM82, TMEM86B, TMEM92, TMIE, TMPRSS11F, TMSB4Y, TMT1B, TMUB2, TNFRSF13C, TNFRSF25, TNFRSF6B, TNFSF9, TNNT1, TOE1, TOMM22, TOMM6, TP53I13, TP53I3, TP53INP2, TPPP3, TPRG1L, TPSD1, TPTE, TPTE2, TRADD, TRAF4, TRAPPC13, TRAPPC14, TRAPPC4, TRARG1, TREX1, TREX2, TRH, TRIM16, TRIM46, TRIM47, TRIM49D1, TRIM64C, TRIM65, TSR2, TSSK6, TUBB2B, TUBB4B, TUBG1, TUSC2, TXNDC2, TXNIP, UBA6, UBA7, UBE3A, UBL4A, UBQLN4, UCMA, UCN3, UCP3, UGT2A1, UGT2A2, UGT2B4, UGT8, UNC13D, UPK1A, UPK3B, UQCC3, UQCRQ, USF1, USF2, USP27X, USP35, VAMP1, VAMP3, VASH1, VAT1, VAX1, VIM, VPREB1, VPREB3, VPS13A, VPS72, VWA5B2, WASF1, WASF3, WASHC1, WASHC2A, WASHC2C, WDR13, WDR18, WFDC9, WFIKKN2, WNK4, WNT10B, WNT4, XAGE2, XAGE3, XIRP2, XKR8, XKRX, YBX2, YPEL4, YY2, ZACN, ZBED2, ZBTB39, ZBTB7B, ZC3H11B, ZC3H11D, ZC3H12A, ZC3H6, ZCCHC12, ZDHHC19, ZDHHC20, ZFTA, ZGRF1, ZIC2, ZMYND15, ZMYND19, ZNF141, ZNF157, ZNF174, ZNF208, ZNF296, ZNF316, ZNF345, ZNF416, ZNF432, ZNF471, ZNF492, ZNF524, ZNF567, ZNF597, ZNF653, ZNF658, ZNF675, ZNF689, ZNF692, ZNF717, ZNF99, ZNG1E, ZNHIT2, ZNRF4
